Paper: PMC3617204
Source: Rummagene, which extracts columns of genes from supplementary tables. Genes are given as human symbols even where the study used another organism, and not in the table's order.

Column: pcbi.1003027.s016.xlsx-Sheet1-Unnamed_1
Caption: T cell differentiation model consists of 60 ODEs, 52 reactions and 93 species (Figure **S3**)  CD4+ T cell model fitting performed by using COPASI's global parameter estimation. A species is fitted computationally using experimental data and simulation algorithms. The objective value is the value that COPASI targets based on the experimental data and the computational simulation.(XLSX)  Click here for additional data file
Genes (5): IL17A, FOXP3, IL4, IL2, IL23R
